Paper: PMC8390139
Source: Rummagene, which extracts columns of genes from supplementary tables. Genes are given as human symbols even where the study used another organism, and not in the table's order.

Column: ECAM2021-9516726.nxml--Gene_symbol
Caption: damage treatment were singled out with DC ≥ 33 (2 × 16.5) (Figure 4). **Table 3**  The specific information of the 16 core targetsTP53AKT1IL6TNFVEGFAJUNMAPK1MAPK8MMP9EGFIL1BMYCEGFRCXCL8CASP3CCL2
Genes (16): EGF, TP53, AKT1, MAPK8, EGFR, CASP3, TNF, CCL2, IL1B, JUN, CXCL8, MMP9, VEGFA, MYC, IL6, MAPK1
